Paper: PMC3096052
Gene lists read by software from the paper's tables and supplementary files (Rummagene). Names were converted to human gene symbols, whatever the organism studied; row order is not kept.

Column: TOMINFOJ-4-63.nxml--Gene_Symbol
Caption: **7**  List of Genes Obtained in MLL DatasetANXA8L2CD163CCL2CXCL2CLUCFDCCNA1DEFB1MNX1ID3MMENPYPLD3PPBPSERPINB2SMAD1TERF2TCF4TCFL5TNFAIP6
Genes (20): MNX1 CLU DEFB1 NPY CFD PPBP PLD3 CD163 MME SMAD1 CCNA1 TCFL5 CXCL2 ID3 SERPINB2 TERF2 ANXA8L1 CCL2 TNFAIP6 TCF4
